Paper: PMC5581003
Gene lists read by software from the paper's tables and supplementary files (Rummagene). Names were converted to human gene symbols, whatever the organism studied; row order is not kept.

Column: pone.0184196.s004.docx-0-Codon
Caption: usage and codon-anticodon recognition pattern of the U. flexuosa chloroplast genome are summarized in **S4 Table**  Codon usage and codon—anticodon recognition patterns in U. flexuosa chloroplast genome.(DOCX)  Click here for additional data file
Genes (11): ATM CAT GAA GCA GCG GGCT GLS GLYAT GUCY2C QPCT TGM2
